Paper: PMC9272004
Source: Rummagene, which extracts columns of genes from supplementary tables. Genes are given as human symbols even where the study used another organism, and not in the table's order.

Column: fcell-10-895521.nxml--Housekeeping_protein
Caption: table of mitochondrial housekeeping proteins with known effects on heme synthesis for quick reference (**Table 1**)  Mitochondrial housekeeping proteins with known effects on heme synthesisABCB6ABCB10Aconitase 2AKAP10ATPIFCLPPCLPXFLVCR1bLonp1MICOS complexPGRMC1PGRMC2SFXN1SFXN2SFXN4SLC25A37 (MFRN1)SLC25A38SLC25A39/Mtm1SLC25a33/36/Rim2TMEM14c
Genes (12): ABCB10, ABCB6, AKAP10, ATP11B, CLPP, CLPX, PGRMC1, PGRMC2, SFXN1, SFXN2, SFXN4, SLC25A38
